Gene lists read by software from the paper's tables and supplementary files (Rummagene). Names were converted to human gene symbols, whatever the organism studied; row order is not kept.

Genes (25): PTAFR, HERC6, RNF19B, GNG4, ANAPC1, CSF2, ANAPC4, IL4, EDN1, CUL2, RNF41, ZBTB16, ITGAL, KLHL42, GNG2, ADORA3, ENTPD1, ADAM8, OLR1, CCR7, ADCY7, UBE2G2, SIAH2, SOCS1, CXCR4
Column: 3439010.f7.docx-0-Symbol
Caption: Supplemental Table 4: nodes with degrees of connection over ten in the PPI network  Click here for additional data file

Genes (11): ATP2A2, AK5, EARS2, ZBTB16, CCL17, ADORA3, COLGALT1, WNT5A, GART, CXCR4, GAPDH
Column: 3439010.f5.docx-0-Unnamed_0
Caption: Supplemental Table 2: primers of genes used for qPCR  Click here for additional data file

Paper: PMC9713468
